Paper: PMC4367444
Source: Rummagene, which extracts columns of genes from supplementary tables. Genes are given as human symbols even where the study used another organism, and not in the table's order.

Column: v1.xml-Table_II-Gene_name
Genes (36): ACER3 ACOT9 ACSL4 ACVR1B ADGRL1 AKAP12 ALDOA APBB3 APLP2 CAP2 CCNYL1 CDS2 CEACAM19 CFAP161 CLGN CTSC CUL9 ELK3 GPR34 KLHDC10 LYPLA1 MAP3K20 MPP1 MS4A6A MSI2 NACA2 POPDC3 PRDX3 PTPRH RANBP17 RPUSD1 SDCCAG8 SNX7 VSIG4 ZBTB10 ZNF417

Column: v1.xml-Table_III-Gene
Genes (5): AKAP12 ELK3 LYPLA1 PRDX3 PTPRH
